Paper: PMC5290643
Gene lists read by software from the paper's tables and supplementary files (Rummagene). Names were converted to human gene symbols, whatever the organism studied; row order is not kept.

Column: 12991_2016_Article_125.nxml--Main_diagnosis
Caption: of diagnoses over the study period were different between the diagnostic categories (see Table **3**)  Percentage and number of admissions in each ICD-10 diagnostic category over study period, both groups2004NF0F1F2F3F4F5F6F7F8F9G3Not statedTotal
Genes (8): F2, F7, ATP5PF, BAG6, F5, F9, F3, F8
